Source: Rummagene, which extracts columns of genes from supplementary tables. Genes are given as human symbols even where the study used another organism, and not in the table's order.

Genes (5): FAS NES NKD1 SLC1A1 SLC2A3
Column: fcell-08-00688.nxml--Protein-coding_RNA
Caption: these genes made up 4 lncRNA–miRNA pairs and 5 miRNA–mRNA pairs (Figure 3A and **Table 1**)  Hypergeometric testing and correlation analysis results of ceRNAs networkSLC1A1NESFASSLC2A3NKD1

Paper: PMC7417319
